Paper: PMC8536733
Gene lists read by software from the paper's tables and supplementary files (Rummagene). Names were converted to human gene symbols, whatever the organism studied; row order is not kept.

Column: 42003_2021_2735_MOESM3_ESM.xlsx-Fig_3c-qPCR
Caption: (BD Biosciences). The antibodies were obtained from eBioscience. The gating strategy is described in **Supplementary Data**  Supplementary Data
Genes (6): NR4A1, IL6, CXCL2, CXCL1, RPL32, CCL2
